Gene lists read by software from the paper's tables and supplementary files (Rummagene). Names were converted to human gene symbols, whatever the organism studied; row order is not kept.

Genes (523): STT3B, LPCAT3, SELENOI, HLCS, DNMT1, ME2, HMOX1, PIP5K1C, NDUFB7, KDSR, NDUFS6, ENOPH1, PLB1, CAD, ACSF3, GGT1, NME1, MSMO1, NDUFAB1, NDUFB11, RPN1, PIP4K2C, SETDB1, CTPS2, GALM, HSD17B2, EHMT1, AGPAT5, GCSH, GLA, PTGES3, PPCDC, PFKFB1, CYP1A1, ATP6V0D1, PPA2, ATP6V0A2, MANBA, GANC, SELENBP1, ALDOC, PAPSS1, TYMS, LPGAT1, DAD1, OXSM, ATP6V1B1, CHKA, NOS2, THTPA, ATP5PB, ACO2, PSAT1, SUCLG1, COQ2, PIGK, CYCS, GALNT10, GYS1, MTMR3, GFPT1, CES1, CHAC1, PDE4C, COX7A2, BCO1, MDH2, COX6B1, DGKZ, PCYT1B, UROD, IDH1, GUSB, PPT1, PIK3CD, HYAL1, SUCLA2, ALG8, HADH, LDHA, NAGA, ARSA, FADS2, GALE, ALG3, ELOVL5, UGT8, PDE1A, GPD1L, GMPS, ACADM, CAT, UGDH, RPE, FASN, B4GALT5, ENPP4, ACLY, PGM2L1, SQLE, DCK, HPSE, PIKFYVE, ENTPD2, GAA, IDH2, LIPA, MVK, SORD, HMBS, AGK, NDUFV2, ADH4, ATP5MC3, HKDC1, SGMS2, MOGS, EHHADH, LBR, EZH1, ARG2, PYCR3, GALNT1, OXCT1, ACSL1, KMT2E, IMPDH2, IMPA1, CKB, ACACA, GK, GLS2, GALC, PEDS1, KYAT3, UMPS, PGK1, CDA, A4GALT, HS3ST1, FUT8, GBE1, PDE8A, RRM2, RPN2, LTA4H, NSD3, NDUFB4, MGAM2, ATP5F1C, PLPP3, UGP2, GART, MIF, CNDP2, AKR1A1, MAT2A, PLD2, SETD7, MGAT3, PTDSS1, BCAT1, LYPLA1, DHCR24, DTYMK, SPR, HEXA, TREH, LPCAT1, P4HA1, BST1, ODC1, MVD, PTGES2, AGPS, CYP51A1, RFK, ENTPD6, NDUFC2, PSAP, MDH1, NDUFB8, OPLAH, CERS4, ACER3, ACAT1, NDUFV3, PLA2G6, DLAT, AKR1C8, DHODH, AK6, NDUFB5, GPAM, SUV39H1, DPAGT1, FMO5, GOT2, ENO1, PCK2, GNPNAT1, BLVRA, GSTO1, ACOT7, SGPL1, GAPDH, LDHD, PMM2, SGPP1, PDE6A, ARG1, RXYLT1, FDPS, LSS, GLUL, PFKFB3, NADSYN1, DOLPP1, TKT, GNPAT, ETNK1, PPA1, ITPKC, NAGS, PTGS1, PDE5A, ICMT, NUS1, SMOX, UQCR10, NME7, NADK2, NNT, EBP, DUT, HSD17B10, CA5B, ATIC, BPNT1, ACSL4, UCKL1, ZMPSTE24, CDS2, PAFAH1B1, ACAT2, PIGN, MTHFD2L, DEGS2, PGP, PGAM1, FADS1, PLCD1, PDHB, CPT1A, EZH2, FAH, FH, DEGS1, MAT2B, SGSH, DHTKD1, HMOX2, ATP6V1D, HDDC2, PAICS, PLOD2, GPD2, COLGALT1, ETNK2, FUCA1, TIGAR, GGCT, ALDOA, ACAD8, PIGA, FNTA, ATP5F1D, PLD3, BPNT2, GGH, AHCY, PNP, B3GLCT, SEPHS2, COX10, SUV39H2, PIGO, HACD3, AMD1, B3GALNT1, NDUFS3, RRM1, GCLM, DLST, MGLL, DPYD, CANT1, GYG2, NDUFC1, ADSS1, INPP4A, GFUS, GALK2, PHOSPHO2, MTHFD1, NPR2, ATP5PD, COQ6, CS, B4GALT3, NDUFB2, LHPP, GLB1, GRHPR, GALNT6, TKFC, MCCC1, MCAT, FCSK, NDUFB9, GSTA4, TK1, APRT, ADK, UPP1, NME2, SUOX, COX7C, PIGH, ACSL3, GPX2, MGST1, ESD, CP, ENGASE, ENO2, SUCLG2, UGCG, NAGK, CERS2, NDUFB10, NDUFS8, GXYLT1, HADHB, HS6ST1, NDUFA6, DCTPP1, UCK2, GPX3, GPX1, ST6GALNAC4, COXFA4, GNS, PFKP, MTMR2, PCYOX1, NDUFB3, HACD2, ALG14, KMT2A, EPRS1, GPAT4, SETD2, PISD, DHFR, SQOR, ASAH1, PFKFB4, HYAL2, ECHDC1, HEXB, ALDH1L1, GMPPB, MTMR7, PLD1, NT5C, ALDH18A1, STT3A, PTGS2, MAN2B1, GGTA1, ALOX12, EPHX2, MGAT1, HSD17B12, NAPRT, DSE, NT5C3B, GUCY1A1, MGAT2, PI4KA, PHYKPL, ITPK1, SDHA, NDUFA9, ALDH7A1, TBXAS1, GALNS, ELOVL7, PLCG2, ME1, PTGDS, SRM, B3GNT3, KMT5A, NDUFA10, P4HA2, DOT1L, PCBD2, APIP, NADK, FLAD1, SPTLC2, SEPHS1, HMGCS1, ST3GAL1, MTMR14, CKMT1A, AK2, ELOVL1, EXT1, IDH3A, POGLUT1, NDUFA11, ATP5MC1, CPOX, PRDX6, UQCRB, GSTA1, ACO1, ENPP1, B3GNT7, MTHFD1L, ATP5ME, P4HA3, TXNRD1, COX6A1, PNPLA6, AUH, B3GALNT2, ADI1, NDUFA8, NANS, LPIN2, ADSS2, UROS, MFNG, NME3, CTPS1, GNPDA1, AMPD3, TXNDC12, NDUFB1, ST3GAL6, ATP5F1A, MINPP1, BLVRB, ASRGL1, ATP5MG, DHRS11, DAO, INPPL1, DERA, PGM1, UGT1A6, ALG10, UAP1, NSD2, SMPD4, GALNT3, RETSAT, PLCD3, PDSS1, HSD3B7, HSD11B1, DLD, CYP39A1, FIG4, B4GAT1, TKTL2, PTGES, PRPS1, ATP5F1B, AMPD2, COX17, ATP6V1B2, NSDHL, PIGC, NDUFS1, NDUFA5, CA12, CBR1, ITPA, PIGW, ATP6V1A, SAT1, MECOM, SIRT2, SGPP2, GALNT11, PIK3C2A, HK1, PIGY, G6PC3, MGAT4B, ADSL, CARNMT1, ATP5PF, LPIN1, AGPAT3, PLA2G4A, GNE, PCYT2, PYGB, POFUT2, OAT, MAN1A2, RENBP, VNN2, PHGDH, PDHA1, SOAT1, PLPP2
Column: ADVS-11-2402025-s005.xlsx-metabolism_gene-Unnamed_1

Genes (302): HMGB2, CAPZB, RPLP0, GPX4, BCL2L1, PPP1R14A, ZRANB2, HK2, ATP1A1, SUMO4, GSTP1, ADSS2, ANXA4, GOT2, CTH, ACO2, RPL14, ADAM17, SAR1B, PSMB7, ATP5F1A, APP, CAMK2D, CAPN1, PGD, ANXA2, CLIC1, PRKAR1A, RACK1, ATP2A2, FAU, PAFAH1B1, PPP1CB, RAE1, LMCD1, DAD1, SUCLG1, SRSF1, RPS26, LDHB, HPRT1, RPS28, SDHB, RPL35, RPL11, NME2, GUK1, HSP90AA1, OXSR1, DSTN, AKR1A1, F5, RAB14, KEAP1, SLC25A6, DHX16, CAP1, CAPZA2, RPL32, CHORDC1, B4GALT5, DHRS4, PSME1, MRPS18B, RPS9, CSNK2B, C7, RPL7A, ACTB, FDX1, SUMO1, AURKA, FYN, DHFR, MYD88, RPS18, PLIN2, UCHL3, RPS17, RPL6, POR, PPP2CA, ROCK2, ATP1A2, TPI1, RPL7L1, SFXN1, LDHA, UBA52, PSME3, RBM4B, TMCO1, MYH7, MMP14, CMPK1, AK1, CDC42, RDX, PDXK, COPS6, PDHA1, UBE2D2, RHOT2, MDH1, TPT1, TUBA1A, CAT, RPS21, CYB5A, ACP1, RPS15, PPP2R1A, IDH2, CALR, NTAN1, RPN2, NEU1, ARF6, TOP2A, VDAC1, EEF1B2, PRKACA, HSP90B1, HSPB1, GMPPB, RPL10A, ALDH9A1, GSN, PGK2, AHCY, CKB, CCT6A, SUCLG2, S100A10, GALNT1, IMPA1, CDK4, ITGB1, PRDX2, DDOST, EIF1B, MYL6, RAB3A, HSPA5, SNRPD2, OGT, RAB32, RPS3, SOD1, LGALS1, GLUD1, PHGDH, RPL22, VAPB, HADH, PRKAG1, PSMC5, GPI, PGK1, RPS19, PBRM1, RPSA, RAB11A, ENSA, PFKM, MSN, MMUT, HSPA1B, ACTA1, RAB34, A1BG, PCMT1, NLN, ATP5ME, DHDH, TRIP13, RPIA, ESD, ALB, CAPNS1, RPLP2, S100A11, RPN1, STMN1, TUBA1B, UCHL5, ENO3, COPS4, ARL3, DDX4, TPM4, DLD, RPL15, WHR1, DLST, COPB1, MYL4, LDLR, UGP2, RABGGTA, RPL13A, CS, TPM3, RTCB, TPM1, NRAS, NPC2, STAT5A, POLR2I, HSPA1L, ANXA1, RPS16, AKR1B1, NPC1, WNK1, DPM1, ETFB, VCP, CYB5R3, STAT1, ATP6V1H, CFL1, TXNRD1, FH, FLOT1, GOT1, PPP1R14B, ALDH2, MYL9, CRYAB, RPL23, LAP3, OXCT1, ATP2B1, STAT3, ARHGEF2, ITGB2, RAP2A, RPS20, MYO6, ABCF1, FUNDC2, VCL, RAB1B, RAB5A, RPL10, EEF1G, SLC2A1, RPL34, MTX1, TES, RAB1A, RPS23, GDI2, SMAD3, QDPR, CAV1, TXN, PSAP, CCS, CSNK1A1, PRDX6, ATP6V1A, ERO1A, GAPDH, MT1E, RPS12, CFL2, ITM2B, CBR1, ARL6IP5, SPARC, UCHL1, NELFCD, MDH2, QKI, RPL31, SDHA, DCPS, VIM, BAG6, HADHA, TUFT1, FABP3, RIGI, CNN2, ARAF, APOA1, COX4I1, EIF4A3, VDAC2, MIF, RNF114, PIP4K2A, PSME2, THOP1, SRSF2, RPL18, DDX39B, PPIA, RPS13, PPP2R2A
Column: ADVS-11-2402025-s002.xlsx-PRRSV_HA130_vs_PRRSV-Unnamed_1

Genes (304): RAB34, MYL9, PRDX6, SAR1B, PFKM, RAB1B, RAE1, EEF1G, SUMO4, SFXN1, ANXA2, CSNK2B, PCMT1, SUCLG1, GSTP1, APOA1, NPC1, RPN1, UCHL3, RPIA, HSPB1, RPL13A, PRKAG1, TUBA1B, PPP2R2A, ARF6, CALR, STMN1, DHRS4, RPL14, PSME1, MYL4, FDX1, SDHB, NRAS, CBR1, IMPA1, SPARC, HADHA, NME2, CNN2, RPL15, RPLP2, LDHB, RABGGTA, PGK1, UBE2D2, ALDH9A1, PLIN2, CAMK2D, RPLP0, RPL7L1, THOP1, PDHA1, UBA52, RPL31, KEAP1, CAPZB, PPP2CA, AKR1A1, RNF114, HADH, ITM2B, POR, HSPA1B, PPP1R14A, RPL5, ATP5F1A, VDAC2, MIF, ADAM17, ITGB2, PRKAR1A, MET, LAP3, GLUD1, MSN, RIGI, DHFR, GOT1, CAPZA2, RPS13, BCL2L1, PSMB7, EEF1B2, PSME2, TRIP13, CCS, HMGB2, RHOT2, ACTA1, OXSR1, GOT2, RPS21, FYN, RPS23, RAB14, OXCT1, RPN2, COPS4, SMAD3, NEU1, PPP1CB, RAB32, CYB5R3, ARL6IP5, LDLR, DCPS, PHGDH, DLST, HSPA1L, RPL10, LDHA, RPS28, DDOST, CLIC1, CRYAB, VCP, DHDH, PRDX2, RPL7A, PSAP, MTX1, GMPPB, CYB5A, RPS18, AURKA, FABP3, ANXA4, VCL, RPS20, CPB1, TES, GAPDH, DLD, TPT1, MDH2, RAB3A, PPP1R14B, PAFAH1B1, RPL6, CSNK1A1, WHR1, AHCY, ZRANB2, PGD, RAP2A, PSME3, PSMC5, VAPB, CTH, CCT6A, POLR2I, VDAC1, HPRT1, NPC2, ATP2A2, FAU, RPS12, AKR1B1, SOD1, ROCK2, ERO1A, ALDH2, UGP2, RPL32, PRKACA, PDXK, CS, DDX4, CAPN1, STAT5A, ATP6V1A, RAB11A, NLN, IDH2, RPL18, S100A10, SDHA, B4GALT5, RPS26, STAT1, SLC25A6, VIM, SUMO1, ITGB1, RPS9, CDC42, ARAF, LMCD1, CMPK1, CAPNS1, MYL6, ANXA1, COPS6, FH, GPI, RPS15, TUBA1A, DHX16, TMCO1, ESD, TUFT1, ADSS2, TXNRD1, PIP4K2A, RPSA, UCHL1, DAD1, RAB5A, DSTN, GUK1, FLOT1, RPL22, SNRPD2, GDI2, RPS3, AAK1, HSP90B1, COX17, PBRM1, TPM4, LGALS1, SLC2A1, RPS17, OGT, ENSA, CAV1, AK1, MDH1, TPM3, SUCLG2, MYD88, CFL2, QKI, COPB1, MMUT, RTCB, ALB, PPP2R1A, TOP2A, MT1E, FUNDC2, ETFB, DPM1, SRSF2, MMP14, ACP1, RAB1A, EIF4A3, ENO3, CAP1, ATP5ME, TPI1, ACTB, UCHL5, ARHGEF2, CFL1, MRPS18B, RPL23, RPS16, A1BG, TPM1, ATP1A1, GALNT1, CDK4, MYO6, CAT, RDX, EIF1B, RPS19, NELFCD, S100A11, ATP2B1, GSN, RACK1, PPIA, CHORDC1, TXN, CKB, RPL35, BAG6, QDPR, PGK2, RPL10A, HSP90AA1, RBM4B, RPL11, ATP1A2, ABCF1, DDX39B, COX4I1, HSPA5, RPL34, MYH7, APP, GPX4, ACO2, NTAN1, WNK1, HK2, SRSF1, ATP6V1H, STAT3
Column: ADVS-11-2402025-s002.xlsx-HA130_vs_Blank-Unnamed_1

Genes (304): RDX, ATP5ME, LDHA, HSPA1B, COX4I1, CAPZB, RPS21, ATP5F1A, SAR1B, CAPZA2, CYB5R3, MT1E, ITM2B, DDX4, PGD, NPC1, LDHB, DHRS4, HADH, PPP2CA, SFXN1, CMPK1, DDX39B, ATP1A2, FUNDC2, STAT5A, PSAP, S100A10, EIF1B, TUBA1A, ACP1, RAB14, PSMC5, TPT1, DHDH, RIGI, UBA52, PPP1R14B, MTX1, ENSA, AURKA, ANXA1, RPL22, RAB1A, RTCB, DSTN, TOP2A, RPL11, MYH7, MDH1, HADHA, TMCO1, APP, ITGB1, SUCLG1, ATP6V1A, SOD1, PSMB7, OGT, ARL6IP5, ARHGEF2, PGK1, CYB5A, PRKAR1A, PPP2R2A, IMPA1, MRPS18B, SUMO1, POLR2I, RPS23, WNK1, TPM4, RPLP0, VDAC2, CFL2, UCHL5, LAP3, DHX16, SDHA, RPS15, NLN, ALDH2, PSME1, MSN, OXSR1, ABCF1, FLOT1, MYO6, TXNRD1, GMPPB, CNN2, ROCK2, CBR1, PSME2, RPL31, RAP2A, RPS3, ARAF, RAE1, STMN1, CRYAB, HSPA5, RPS18, TPM3, UCHL1, LMCD1, RPS17, RPS9, PRDX2, PAFAH1B1, S100A11, LDLR, EIF4A3, MYL4, LGALS1, RPS28, PFKM, NEU1, MMUT, HK2, ADSS2, SMAD3, RPL6, FH, CFL1, FDX1, ALB, PIP4K2A, RPL34, CAMK2D, RPL15, GLUD1, RPN1, ACTA1, NME2, GDI2, ITGB2, BCL2L1, RPLP2, RPL5, ARL3, MIF, EEF1B2, DLST, DHFR, DPM1, GPI, DDOST, HMGB2, RPS19, UBE2D2, APOA1, HPRT1, PHGDH, RBM4B, TPI1, CSNK1A1, SDHB, DLD, COPS6, TUFT1, CAP1, ACO2, ATP2A2, GALNT1, ENO3, CPB1, RPN2, RABGGTA, B4GALT5, FYN, ANXA4, RAB3A, THOP1, DCPS, PDXK, SLC25A6, NRAS, PRKAG1, TRIP13, ERO1A, RAB32, RPL35, CDK4, RPL32, RPS20, EEF1G, RAB11A, FAU, ADAM17, SUMO4, RPL23, AKR1A1, HSP90B1, CAPNS1, PPP2R1A, MYD88, C7, MMP14, SUCLG2, BAG6, IDH2, SLC2A1, RAB5A, NELFCD, UCHL3, SNRPD2, SRSF1, RPSA, GAPDH, RAB34, GSTP1, PRDX6, CAV1, UGP2, RPS12, RPL18, RPS26, SRSF2, TXN, CKB, HSPA1L, ZRANB2, KEAP1, VIM, CCT6A, RNF114, STAT3, TES, PLIN2, MDH2, TPM1, RPL7A, RPL10, CALR, GOT1, RAB1B, VDAC1, NTAN1, RPIA, CCS, ACTB, POR, A1BG, ESD, ARF6, CTH, COPB1, GOT2, PBRM1, AK1, RPL10A, PPIA, MYL6, PPP1R14A, VCP, QKI, FABP3, MYL9, GSN, PRKACA, QDPR, CLIC1, RPS13, RPL14, CSNK2B, OXCT1, HSP90AA1, ATP2B1, SPARC, VAPB, GPX4, GUK1, COPS4, RPL7L1, WHR1, RACK1, ANXA2, ETFB, AHCY, PGK2, PPP1CB, CAT, HSPB1, RHOT2, PDHA1, PSME3, PCMT1, DAD1, RPL13A, ATP1A1, ALDH9A1, CDC42, MET, TUBA1B, ATP6V1H, VCL, CHORDC1, STAT1, CAPN1, RPS16, AKR1B1, NPC2, CS
Column: ADVS-11-2402025-s002.xlsx-PRRSV_vs_Blank-Unnamed_1

Genes (304): PPP1R14B, MTX1, SUMO4, COX4I1, TPM3, CCT6A, PPP2CA, RPS13, ANXA4, ITGB2, PRKAR1A, CNN2, EEF1B2, EEF1G, VDAC1, UCHL3, TPM4, PGK2, ETFB, HSPA1L, STAT1, AK1, NLN, PPP2R1A, UBA52, RPL15, PRDX2, DHRS4, SFXN1, PSME1, CFL1, RAB3A, NAMPT, DPM1, MYH7, ROCK2, SUMO1, ALDH9A1, DCPS, COPS6, CYB5R3, QKI, CBR1, AURKA, MSN, MYL4, PPP2R2A, ATP1A2, ATP6V1H, UCHL5, PSMC5, PIP4K2A, SDHA, GANAB, DHFR, LDHA, PRKAG1, SAR1B, PSME2, RNF114, DHX16, ATP1A1, BCL2L1, ACTA1, RPL31, RDX, PCMT1, LDLR, TPT1, NME2, FH, VCP, SRSF2, RPL22, ATP5ME, FUNDC2, VDAC2, RPS16, HADH, EIF4A3, CAV1, RAB1B, ANXA1, ENSA, COPB1, VAPB, RPIA, PDHA1, POR, MDH2, UCHL1, DLD, NPC1, SRSF1, SLC2A1, SLC25A6, HADHA, RPL10A, RIGI, RHOT2, FABP3, RPS19, SMAD3, RPN1, TXNRD1, QDPR, PHGDH, HMGB2, CMPK1, CCS, SPARC, HSPA1B, RPS21, CHORDC1, POLR2I, ARHGEF2, RAB5A, PAFAH1B1, CRYAB, STAT3, PPP1R14A, MMP14, RPL13A, RPL7L1, RPLP2, ATP6V1A, DDOST, B4GALT5, MYO6, PSME3, DSTN, LGALS1, RAB11A, HSP90B1, GNA11, PSMB7, SNRPD2, RAB1A, RPS9, PPP1CB, UGP2, CSNK1A1, CFL2, ANXA2, LDHB, APOA1, S100A10, WNK1, RPL35, TUBA1A, C7, RABGGTA, AKR1A1, FDX1, GMPPB, LMCD1, GPI, RTCB, ALB, CAPZA2, LMNA, RPL18, CAPN1, TPM1, HSPB1, RBM4B, PLIN2, ARF6, IMPA1, ACP1, TXN, RPL5, SUCLG1, GUK1, GOT2, ACO2, VCL, CAP1, RPL10, AKR1B1, DAD1, PPIA, ABCF1, MDH1, RAP2A, COPS4, RPS12, ITGB1, ENO3, MMUT, PRKACA, MYD88, RPS23, ITM2B, RPS18, TUFT1, ARL6IP5, CYB5A, STAT5A, LAP3, CSNK2B, ZRANB2, SOD1, RPN2, ERO1A, ACTB, TUBA1B, TOP2A, MRPS18B, BAG6, FAU, SDHB, RPS20, RPL7A, CAMK2D, NELFCD, THOP1, SUCLG2, CS, RAE1, RPL11, PFKM, MT1E, TRIP13, OXSR1, RPL32, TES, CALR, FYN, HPRT1, RPS26, CDK4, GLUD1, NTAN1, MYL6, GAPDH, DDX4, GOT1, CKB, RAB14, PBRM1, AHCY, UBE2D2, CAPNS1, NRAS, CPB1, GSN, NPC2, ATP2A2, ALDH2, MIF, OGT, VIM, ADSS2, DHDH, ATP2B1, GPX4, ESD, CAPZB, GALNT1, PDXK, RPLP0, GSTP1, RPS28, PRDX6, RAB34, HSPA5, RACK1, NEU1, IDH2, CTH, F5, KEAP1, HSP90AA1, HK2, FLOT1, TPI1, TMCO1, OXCT1, EIF1B, DDX39B, RPL14, STMN1, RPS3, PGD, RPSA, ARAF, ADAM17, RAB32, S100A11, RPS17, RPL23, CDC42, GDI2, DLST, RPS15, CLIC1, MYL9, RPL6, PGK1, GNAS, CAT, ATP5F1A, RPL34
Column: ADVS-11-2402025-s002.xlsx-PRRSV_HA130_vs_Blank-Unnamed_1

Paper: PMC11425916
